Source: Rummagene, which extracts columns of genes from supplementary tables. Genes are given as human symbols even where the study used another organism, and not in the table's order.

Genes (862): GHR, AQP1, ATP6V1B1, MFAP4, P4HA2, TESC, MAP1B, SORBS1, AXL, SHH, SLC16A3, MAL2, PKIB, IGSF9, CEACAM5, SSPN, CYP27A1, GLYAT, PDLIM5, SLC22A11, SLC4A4, ALDH4A1, GC, FCGR3A, SFRP2, RCAN2, TNNC1, WNT7B, DNER, HAND2, TNFAIP6, PLK1, PLAC8, AKAP19, THY1, NUP210, DUSP1, PODXL, MME, SLC12A1, TYMS, IGFBP5, ADH1B, PYY, CREB3L3, LGALS2, SELENBP1, SPRR3, GADD45B, PKLR, IGF2, FBXO32, CCND2, PLAT, ACVRL1, LPL, GFRA1, PAX9, KRT18, KRT17, EZH2, OLFML3, COL17A1, SOCS3, COL8A1, MSX1, CORO2B, MYOZ1, RAP1GAP, ADH1C, ANTXR2, SDC4, RAMP2, RRAD, NRGN, PPARGC1A, MCM4, CA12, CENPA, NTRK2, STMN2, COMP, CYFIP2, TIMP4, GAPDH, DUSP4, F13A1, G6PC1, HOXD10, ANXA6, AHNAK, CLEC3B, PRELP, CXCL10, AGER, MET, GGT1, NTN4, KCNJ1, TXNIP, IGFBP2, FGF1, KIF1A, RGS1, LDB2, DPT, MT2A, HLA-DQA2, SLC34A1, HSPB7, PDZRN3, RASL11B, ATP1B1, EGFR, MMP14, NR2F1, ITGB2, MYL9, DMGDH, ASB2, GMPR, HPD, IL20RB, TFPI2, PHLDA1, FLT1, CDKN1C, BIRC3, TPD52L1, IGFBP4, PEG3, EPN3, HK2, CBLC, GNG7, EEF1A2, FXYD6, DUOX1, CDH5, NHERF2, C1orf116, SLC15A2, FMOD, LAMA4, SGCA, FABP4, PCP4, KRT20, RXRG, PTH1R, TTK, PLN, TGFB1I1, JAM3, ATP1A1, ELF5, COL11A1, COL1A2, GATA6, CCL2, KLK10, LDLR, ADAMTS1, GGT6, BUB1B, EDNRA, KCNIP2, ST6GALNAC6, EHD2, NPHS2, LY86, ALB, ASS1, SLC7A8, SEMA3B, PLA2G7, MGAM, ALPL, MSC, GSN, COL23A1, CLDN16, S100A2, SPP1, UPB1, SEMA6A, KLK1, BCAS1, SERPINA1, IGFALS, FOSL1, CD36, SOD3, ITGB6, LTF, UPK3B, AOC1, OXCT1, VIPR1, MEOX1, CUBN, SCNN1B, GATM, ADAMTS5, NR2F2, GRIN2D, HLF, VIM, ENTPD1, LIFR, RRAS, EFEMP1, RGS2, NAT8, TRAF4, SERPINE2, BDKRB2, KRT14, VTCN1, GSTM3, TOP2A, UBD, CDK18, ADAM12, MAP2K6, BMP7, PDE2A, MARCO, APOE, MYOM1, NGFR, HSF4, CLU, GPD1, MYH10, MEIS3, COL6A2, VEPH1, REM1, CALB1, PRRG2, ATF3, SLPI, A2M, LAMA3, ATP6V0A4, HAAO, DSP, USP2, CA4, RAMP1, GEM, BNC2, ELF3, SLC27A6, CDH3, AOX1, TRIM2, CSRP1, KCNE4, EGF, ARG2, DNASE1, ALOX15B, HBB, CALCRL, APBB1, UCHL1, SFN, SCNN1G, TRIM29, HES6, BMP6, COL14A1, PIGR, PTGFR, CALD1, SYNPO, C3, FGR, DLC1, GATA3, PMP22, MSX2, PITX1, RCAN1, MRPS6, KLF2, CRYAB, CXCL2, SPARCL1, SERPING1, CA9, CDH6, FGF9, CPE, ITGAX, CNTN1, UBE2C, ALDOC, ARHGEF15, TK1, HMGCS2, SLIT1, VEGFA, COL26A1, PTPRN2, CNN1, ST8SIA4, USH1C, ACP5, ENO2, AQP3, AFAP1L2, CDHR2, PAX8, PTPRC, PAFAH1B3, CHRDL2, ALPI, HLA-F, TGFBI, CDH1, ABI3BP, CYP4A11, STC2, FBP1, NPHS1, CXCL12, SPINT1, SYNM, HSPB6, MYOCD, LCP1, FERMT2, SNCG, PRNP, TYMP, ZFPM2, TGM3, GAL3ST1, CD177, CDT1, GRHL2, EDNRB, ABAT, PLIN1, S100P, REN, LAMC2, CLDN8, LEP, PLAU, AQP4, MMP10, FBN2, DLX5, FGF18, CP, HGD, TMPRSS6, SLC1A1, CD8A, NR3C2, RASD1, CHGA, TIMP2, DPYS, TFAP2B, LIMS2, ISG15, COL7A1, PECAM1, NGEF, SERPINF2, COL9A2, ERRFI1, ELMO1, ALOX5, MYLK, CTSG, NCAM1, ENPEP, LRP2, S1PR1, GSTM5, KCNN4, C7, ERBB4, HSD17B2, ACTA2, KLF4, PRF1, PDLIM3, ITGA7, DUSP5, EPAS1, BARX2, EFNA4, KRT15, AK4, CES1, PTGDS, HSPB8, ADIPOQ, S100B, PHYHIP, SULT2B1, GRK5, AGXT, PROX1, RASL12, APOBEC3C, BHMT, GABRD, LAIR1, KIT, HHIP, CAV1, SPDEF, ACTG2, SFTPA1, TACC1, LGALS3, SPRY2, SHMT2, NNMT, AOC3, ID4, FBLN2, NMU, TNFRSF12A, OGDHL, COL3A1, APOF, SPI1, MUC13, SLC6A3, SLC7A5, SPC25, MMP13, F3, STXBP6, DPYD, KRT6A, TNFSF9, DPP6, ITGA8, CPAMD8, SCGB3A1, BOC, ECM1, BIRC5, ZG16B, PRKAR2B, FUT6, HLA-DPA1, RNASE1, PTN, TRIB3, BCAM, HOXB6, PSD, IL1R2, EGLN3, IGFBP6, SECTM1, DPP4, FKBP10, DBH, PLEK, S100A14, PPL, ACTC1, ITM2C, PZP, CD3D, FGF7, PCDH1, IL6, FBLN1, CENPF, TACR2, KCNMA1, COL5A2, CD79A, ASCL2, CRIPTO, KDR, C4BPA, FN1, CGN, TACC3, ANGPTL1, PYGM, NQO1, GREM1, GATA2, GREM2, TEK, PTTG1, PER1, C1QA, LPCAT1, COL4A2, RRM2, HPN, EGR1, TFAP2A, PROCR, PTGER1, PDE1A, SDCBP2, FLNC, C1QTNF1, NR0B2, HLA-DPB1, PYGL, GPM6A, HMGA1, APOH, RHOB, SPINT2, MFAP2, TNXB, CD4, ANXA3, LCAT, DES, GJA5, CPS1, MUC20, UGT8, CXCR4, DOK2, NEK6, GAD1, ARL14, ST6GAL1, MEF2C, SOSTDC1, NEU4, FXYD1, KIF11, ACSM1, KNG1, EMCN, LAMB3, SFRP1, AURKB, ANGPT2, RACGAP1, FST, GABRB2, SELPLG, GJB2, MAF, SLC2A4, CES2, SLC2A1, CX3CL1, WNT3A, NPR3, ETNK2, POU5F1, CRABP1, IGFBP7, HLA-DQB1, LAPTM5, SGK1, SORBS2, PDGFRA, GNG11, FSCN1, KLF5, CD163, GPNMB, TGFBR2, ANXA9, PRAME, MEOX2, CDKN3, PLCD3, AIF1, CCL20, PLSCR4, DST, KLF9, NFIB, LIPE, COL6A3, CDC20, ST14, STX11, GYPC, HOXB9, CLDN3, WNK4, CCL21, BTG2, HOXA5, VCAN, SERPINH1, LTBP4, CSGALNACT1, PTPRO, TFCP2L1, HRG, MGAT3, PTPRB, C1QC, CD82, CCNA1, HOXB8, CBX7, AKAP12, PPP1R15A, VIP, IL33R, IGFBP3, CEACAM1, PDZK1IP1, GALNT3, DTX1, PRIMA1, BMP3, HLA-G, PTHLH, SOCS2, NR3C1, MYOC, F11, MASP1, NR4A1, ST6GALNAC1, CDC6, F10, EPCAM, CDA, RGS5, EMP3, AKT3, DHCR24, SPON1, EHD3, SCIN, IL2RB, KRT7, CALB2, HAMP, THBS2, SH2D3C, TNS1, KCNQ1, FTCD, TF, SYT7, NFASC, CCL5, VCAM1, TM4SF1, COL5A1, SCNN1A, XDH, GSTP1, CCL28, CKMT2, LY6E, DUSP6, EDN3, GBA3, CACNA1H, IL6R, DCN, MATN2, ABCC9, AGR2, HOPX, JPH2, MUC1, PLEKHB1, CASQ2, PRUNE2, ARL4D, COL1A1, ENPP3, DLL4, WT1, HAVCR1, TGFBR3, CEP55, FHL2, FBLN5, PTPRH, CIDEA, TPM2, PDLIM4, ANKRD2, CALML3, NR4A2, CDCA8, LSP1, CDCA3, DACH1, INHBB, IL1RN, EPHB6, C9, FAM107A, SH3BP5, CCR5, CYP1B1, HYAL1, SERPINA5, CD48, PYCR1, MRAS, BMPR1B, CCNA2, PPP1R1B, TINAGL1, ACSM5, CPXM2, CAV2, CYP2J2, NCAPG, SPOCK2, CPM, GAS1, CTSK, C1S, SPTBN2, SERPINF1, SVIL, CLDN5, CYP2B6, RHPN1, FBXO2, GNMT, CNTFR, HJURP, FGG, GPT, HSPA2, TNFRSF11B, FOLR1, CLIC3, CLDN1, FGF2, INHBA, DLGAP5, TGFA, NEFL, IDO1, CD22, BIN1, CXCL1, TCF21, NAT1, CLDN4, CKS2, PKMYT1, APLNR, NPR1, HCK, HCLS1, PTGIS, ESPN, APBB1IP, ABLIM3, CASR, PAPPA, ABCB1, PEBP4, CDH16, CD5L, ATP1A2, KCNK3, ITPR1, MDK, PDE9A, EMILIN1, CLIC5, PTGER3, RAB25, ALDOB, KRT8, CORO1A, NOL3, CST7, ENTPD8, TPM1, PALLD, PPP1R12B, ADCY5, CDC25B, RND3, MMP7, ACADL, LAD1, CSPG4, CD2, ALDH1A2, PRC1, MAN1C1, COL4A1, PPP1R14A, CYP4F2, PAPPA2, HRH2, RAC2, SPARC, AURKA, PSMB9, KCNMB1, AGT, MECOM, ADRB1, ITGA5, CYP2E1, SCARB1, PRX, SELP, JAM2, C2, TPX2, APOD, RASIP1, PACSIN1, AVPR1A, VAV3, SLC9A3, TUB, GRIK5, SLC25A34, SERPINE1, C3AR1, MMP9, ESRRG, KRT5, VWF, KRT19, FOSB, CRB3, MGST1, CDK1, DDC, CFL2, MMP12, C1QB, TNFRSF18, NUAK2, ERP27, S100A11, ALDH3B2, DDR2, FERMT1, COXFA4L2, SOX7, RHOJ, HSD11B2, STAP1
Column: Table8.XLSX-Supplementary_Table_5-Gene_Symbol
Caption: Click here for additional data file

Genes (19): DNER, PDGFRA, THBS2, MET, KIT, DTX1, SFRP1, MRAS, CBLC, WNT7B, WNT3A, CNTN1, ERBB4, EGFR, SFRP2, ERRFI1, DLL4, MFAP2, NTRK2
Column: Table11.XLSX-Supplementary_Table_8-Gene_Symbol
Caption: Click here for additional data file

Paper: PMC8770539 (part 4 of 4)
